Paper: PMC7526226
Gene lists read by software from the paper's tables and supplementary files (Rummagene). Names were converted to human gene symbols, whatever the organism studied; row order is not kept.

Column: 13024_2020_Article_405.nxml--Unnamed_2
Caption: mechanisms in tauopathies—those with the potential to alter disease onset, progression, and/or neurodegeneration (Fig. **4**)  Integration of gene expression with genetic modifiersTanglesEIF2S1NRCAMFRYLAEBP2BPTFBAZ2BCHD4TRAK2CDC25BATXN2L
Genes (11): CHL1 STIP1 BIRC3 RPS21 ZC3H12C CDC25B PPP1R3C MYD88 PLPP1 GSPT1 EHD2

Column: 13024_2020_Article_405.nxml--Unnamed_3
Genes (10): CDC25B BAZ2B AEBP2 ATXN2L NRCAM CHD4 FRYL BPTF EIF2S1 TRAK2
